Paper: PMC9780292
Gene lists read by software from the paper's tables and supplementary files (Rummagene). Names were converted to human gene symbols, whatever the organism studied; row order is not kept.

Column: fimmu-13-1066375.nxml--Target
Genes (5): IPO8 SMAD3 MAPK8 ERBIN SMAD2
